Paper: PMC3317502
Source: Rummagene, which extracts columns of genes from supplementary tables. Genes are given as human symbols even where the study used another organism, and not in the table's order.

Column: pone.0034291.pdf-0-Human_LILR
Genes (6): LILRA4, LILRB5, LILRA6, LILRA2, LILRB3, LILRB2
